Paper: PMC4957920
Source: Rummagene, which extracts columns of genes from supplementary tables. Genes are given as human symbols even where the study used another organism, and not in the table's order.

Column: 12920_2016_211_MOESM2_ESM.docx-0-Genes
Genes (26): LILRA3, PDE4A, RBPJ, GALNT13, FEZ1, CSGALNACT1, ZNF326, THEMIS, ITLN2, PRORP, KIAA2013, CSMD1, GRID1, SLCO3A1, SUSD6, VAV2, SGO1, FGFR2, CCL16, ARHGAP39, MAPKAPK2, FAM181B, MACROD2, NMNAT2, ANK3, LCA5

Column: 12920_2016_211_MOESM2_ESM.docx-1-PaediatricCD_4
Genes (27): LCA5, MACROD2, ARHGAP39, THEMIS, ITLN2, GRID1, SLCO3A1, MAPKAPK2, FEZ1, FGFR2, RBPJ, SUSD6, PDE4A, CSMD1, CSGALNACT1, PRORP, GALNT13, CCL16, NMNAT2, ZNF326, VAV2, HLA-DQB1, LILRA3, ANK3, KIAA2013, SGO1, FAM181B

Column: 12920_2016_211_MOESM2_ESM.docx-2-Gene_name
Genes (9): FEZ1, PLOD1, SUSD6, USF1, LILRA5, PRORP, SMG7, CSGALNACT1, KAT2B
